Gene lists read by software from the paper's tables and supplementary files (Rummagene). Names were converted to human gene symbols, whatever the organism studied; row order is not kept.

Genes (2060): RPL18A, XPO5, MAGOHB, TMOD3, TMEM132A, TSFM, MTHFD2, URB1, EIF4H, MRC2, YME1L1, PDCD6IP, CISD2, UFL1, RUVBL2, DERA, HIGD1A, SNRPB2, PRPF31, DDX50, TIMM22, P4HA1, POMC, OSBPL8, BCAT2, ANXA11, GTF3C4, PGM3, PPP1R12A, CLTC, EPHB2, BAX, MRPL49, GFM1, GAPDH, GET3, PPP5C, NDUFA12, HNRNPDL, AEBP1, CENPV, FTSJ3, ERP44, ANP32B, RIOX1, PSMD4, TAGLN2, DNAJA1, SLC25A6, COL2A1, PGK1, NDUFA6, LARP1, NRCAM, PARP1, COPA, EXOSC2, IGF2BP2, PSMA1, FBL, DAG1, ATP5PD, PABPC1, ATP5ME, NOP2, ETF1, IMPA1, DBT, BZW1, PAICS, MFGE8, P3H1, PDHB, ATP5MK, SRSF11, ITLN2, COL5A1, MPHOSPH10, STX18, NSMCE4A, TXNL1, CDS2, FGFR1, HGFAC, RPL35A, IGF2R, CCT8, DNMT3A, GRPEL1, RBM15, CHLSN, SEC61A1, LSM3, ADGRG6, ETFB, HNRNPF, AFG3L2, NUBPL, SF3B4, VWA1, SPNS1, BUD31, HSPE1, NT5DC2, PSMC5, CLDN1, TXNDC5, CTNNBL1, SGPL1, YWHAE, EHHADH, ANO6, BCLAF1, MAP4, PPP2R1A, SEMA4B, ENOPH1, SAMM50, AIMP1, ERLEC1, MSI2, MCCC2, MCCC1, PCBP2, POLDIP2, RTN3, FKBP14, NIPSNAP1, RPL6, CSTF2T, HSD17B10, KDM1A, ILF2, MRPL19, PYCR1, SSB, RFX1, TP53BP1, TMEM43, YWHAZ, PLBD2, SMARCA4, COL18A1, PKP2, NOC2L, PRKDC, LIN7C, ECE1, GGT7, LAMC1, PTBP1, VCL, CHST3, GPC1, RPL18, RAB1B, ENO1, RMDN3, NHLRC3, MGAT1, MCM3, PPP2R5E, VASP, ANXA6, THOC1, DDX17, H3C15, FUCA1, HMGN1, RAB7A, WDR43, BTD, SFXN1, PSPC1, RNMT, LAS1L, DPP3, TMEM161A, TPI1, PPIE, MYLK, POFUT1, TPX2, SEC61G, DCTN2, H1-2, RPSA, C5, PSME3, LAMP2, NAPA, POLR1B, LIG3, APOO, NUP214, CALD1, MAT2A, PDIA3, POLR2H, RECQL, JUP, LFNG, RBM47, TECR, HSPA5, LETM1, RPS17, EIF2S1, EIF2S2, ATP5F1A, MIX23, ECI2, EXOSC5, NCR3LG1, CBX5, RPS18, FLNA, SMC1A, SERPINC1, RGMB, STRBP, NPM3, AK4, GRHPR, LSR, MOGS, EIF3L, AUP1, LAP3, MIA2, MRPL15, GDI1, RAB3IP, XRCC1, HNRNPA3, PARK7, CTSL, GM2A, ERGIC2, GUSB, SSR1, TRMT10C, PRPF4, UBAP2L, SDC4, NXF1, LRPAP1, RPS21, RPL7L1, CRK, UBA1, ECHS1, SLC16A1, HACL2, RANBP2, ACADVL, PTK7, LGMN, PSMB1, P4HA2, SRSF10, SRSF6, ADPGK, SCAF8, SNAP23, KPNA4, GATAD2B, ITGA5, DDX21, PDPR, ATP6V1B2, TAF15, RBBP5, RPL9, DLD, NDUFA9, GADD45GIP1, FKBP4, SCP2, SACM1L, UTP18, AP2A2, WDR75, ZC3H14, EPHA2, MRPL17, LSG1, ANK3, TMX3, SLC25A3, PODXL, ARHGEF2, ATP2B4, TLN1, EPHA4, SEC63, EMD, BCKDHB, SAFB2, ZC3H18, PHC1, NSA2, PDIA5, PGAM1, TRMT61B, LMAN1, CD9, MCM6, UGGT1, SMARCB1, TRRAP, STRN, YWHAG, SF3B1, RAB3D, POLR2B, RNF2, LPCAT1, ATP6V0A1, SERPING1, PCDH1, DDX41, CRLF1, PSMD11, TOP2B, ASH2L, CST1, ROR1, POP1, GBA1, HADHB, ZNF207, ECHDC3, SLIT3, LRRN1, RUVBL1, SLIRP, RPL11, GLUD1, MGME1, KRT9, HDAC2, RCC1, PARL, VAPA, COX4I1, TM9SF3, GCSH, AK2, CD276, USP14, CDC40, SKIC8, ATP2A2, CNPY2, HEXIM1, HEBP1, RACK1, PGRMC1, RBM22, APOE, CTSA, YTHDF2, HADH, GSS, TRA2A, FN1, TMX4, MBD3, UBE2I, SLC27A6, GTF2I, PPHLN1, AIMP2, COLGALT1, PIGT, CIB1, CPD, CHAMP1, NUCKS1, ATP5F1C, HNRNPA0, PCNA, WDFY1, FERMT2, EXOSC6, EIF4G1, MRPL40, ANP32A, CTNND1, ADNP, EIF4A3, PKM, CNOT1, RPN2, TNC, ATP1B3, FH, MYEF2, SNRPA, FAHD1, RPS24, COPE, PTBP3, CAPN1, IQGAP1, MRPL4, HSDL1, PEPD, MEST, RAB5B, CYCS, UBXN4, PSMA4, PAF1, AP2B1, SLC7A5, F2, DDX39B, CD2BP2, NDUFB9, RPL23A, RFC2, APEX1, MRPS11, TMED10, SELENBP1, NUP133, GOLGA2, RPL10, HSD11B2, FBN2, RAVER1, LRG1, MPG, ATP6V0A2, NUP88, SSRP1, YES1, ACAT1, SELENOP, WASF2, ADAM17, BPHL, ACTN1, NAXE, NIT2, PLOD3, DIABLO, PHB2, TMED9, ARL8B, SPOUT1, RMDN1, PLOD2, NHP2, DCXR, RPL13A, CALU, WDR3, NCBP3, HSPA8, CDC37, SRP68, BRIX1, EARS2, G3BP2, RPS28, OLA1, SUPT16H, PON2, TCOF1, ECM1, UQCRC2, ERO1A, CRTAP, NDUFS3, RRP1, SF3A2, TACO1, PEBP1, PTPRU, CDC5L, ARPC3, NIFK, CHCHD3, EIF2A, PSAT1, P3H3, SGSH, PPT1, KRT10, LNPEP, RHOT2, CTSC, PRORP, TRA2B, DSC2, QSOX2, SND1, PRKCSH, MRPL1, NOL6, HLA-B, LAMTOR2, HPRT1, SOD2, RBM19, RPS4X, EXOSC4, BUB3, PKDCC, CHD4, PCYOX1, KIT, SALL4, EXOSC9, MRPS5, CPNE1, EMG1, CHST14, MYO1B, CLPP, HMGCL, MYOF, ILF3, SUMO1, MACROH2A2, CTSH, TFB1M, SF3B2, LRRC59, DARS1, MRPL45, HSD17B4, MRPL37, ZNF638, QSOX1, CNOT3, SUCLA2, ARPC1A, RCN2, TIAL1, DHX8, VAMP8, FKBP3, MACROD1, MAPRE1, VDAC2, PCDHB8, BCAP31, DDX27, U2AF2, CRNKL1, DHX30, EEF1B2, CLDN6, LDLR, ZNF326, PHGDH, MRPL3, SUCLG1, SEC31A, MBOAT7, AHCY, AQR, MYH10, MAVS, RAB6C, CRYZ, PRPF8, PCDHB5, EPHX1, SLC25A1, SLC25A13, SCD, RPL3, IPO7, DDOST, IPO5, UBAP2, PSMD1, SAE1, AGL, PRKAR2A, PCNP, EWSR1, FAH, RPL30, TARS2, ACTR1A, VPS26A, NPC1, MRPS26, WDR82, GNAS, AARS1, TNPO1, CBX3, TMT1B, LDHB, CIRBP, NDUFB10, PSMC4, EOGT, AHSA1, HIGD2A, GNL2, COL4A1, SRRM1, PSMA5, CDK9, SLC25A18, EMC3, ARPC5L, ABCF1, NAGA, MAGEA4, NUCLEOLIN, LBR, MCM4, HNRNPH1, UCHL1, GNA11, VPS35, PDCD11, PUM3, CNN3, DDX23, FKBP8, NNT, ACLY, GTF3C2, MTA3, XPNPEP1, MSH6, P4HB, SERPINI1, XYLT2, PPM1G, TMEM126A, HYOU1, EXOSC8, CPSF3, NECAP1, NDUFA13, THOC5, MRPS2, TIMM44, MYBBP1A, TMEM33, UHRF1, SQLE, LTBP2, QPRT, CCT3, DDX54, MSI1, SON, CLPB, PPIC, RPS15, MFN1, PLAUR, ARID3B, NAT10, SNRPC, ISYNA1, NENF, MRPL41, PSMA2, UTP14A, RRP1B, ACSL3, TPP1, SEMA3G, SURF6, RPS25, NSUN2, RNPS1, FRAS1, GPX3, ATP6AP2, CCAR1, MAGT1, PCCB, MATR3, UTP20, TFRC, KTN1, STOML2, CYP51A1, NAGK, NUP188, L2HGDH, DSTN, USP7, RCL1, PGD, MAN2B1, TJP1, IL1R2, TMEM256, SMARCA5, PHIP, NUP62, MPDU1, TFAM, ABHD10, SLC38A10, AARS2, KRT19, LUC7L3, ACAD9, GOLM1, PHF5A, FDFT1, GPC4, CELF1, LIN28A, VMA21, ESF1, HMGN3, NUP107, XRCC5, RBM39, ETHE1, POGLUT1, ACTB, TRIP12, MTAP, TBL1XR1, MORF4L1, MTHFD1, QKI, RAB10, CD55, RCN1, FAF2, PCDHB2, CSTF3, GGCX, OXNAD1, ABCD3, GLOD4, IGF2BP3, MYDGF, C1GALT1C1, TLE3, RPL12, HNRNPH2, NCOA5, ATP13A3, UBTF, KDELR2, ACTL6A, ACAT2, SLC25A22, STX12, VMA12, SRSF9, SPTBN1, CDC42, EPB41L2, PRG4, SERPINE2, CXADR, RPS8, DAB1, CMAS, WDR12, SLC12A9, CRABP2, DAZAP1, IL1RAP, MRPL28, CSDE1, POMGNT2, DNAJC19, POLR2A, TMEM38B, PSMC3, ALDOC, NPC2, NCKAP1, MRPS7, DDX5, HMOX2, GART, COL1A1, RPS14, FAM3C, ATP13A1, HNRNPK, CAPZA2, TYRO3, ORC3, CRKL, HSPD1, ACOX1, PCDH7, NDUFS1, EHMT2, HDGF, GNAQ, DYNC1I2, RRP9, MRPS34, TOMM22, HSPG2, HSD17B11, GPX4, HNRNPH3, PWP1, RPL10A, RAN, RAB24, CRIM1, CNBP, ARF4, TSLIG3B, TOMM70, SEC24C, SAR1A, ESD, DYNC1H1, DRG1, SLC2A1, PDXDC1, GGCT, MRPL46, HMGCS1, DHX9, PMPCA, MAN1B1, SF3B6, EIF4G2, SEC24A, TRMT1L, PUS1, FLRT3, HTATSF1, HEXA, MRPS22, RDH11, HDAC1, POGLUT3, SRPRB, HLA-C, TCP1, GGH, SRP14, RPS13, CCT6A, OCLN, AKAP8L, HTRA2, SEC23B, GSN, CPNE3, PPOX, MCM2, DKC1, CNDP2, SUPV3L1, RCC1L, RPL13, SMARCC1, DPM1, DDX56, EPPK1, ADAR, AP1B1, TMX2, RAE1, XRN2, UFD1, LRP1, YTHDC1, ABHD11, OGDH, NHERF1, H3C1, CDH1, TMED4, NCBP1, TMPO, FRS2, ASAH1, CUL4A, SNRPF, PPP1CB, SRSF5, DBN1, PROS1, RIF1, PCK2, CAND1, COLEC12, SDF2, ZC3H11A, TBL2, TMEM214, KARS1, ABHD12, NAP1L1, DNPEP, CDH2, SLTM, CLSTN1, ERMP1, KHDRBS1, HSD17B12, CTHRC1, HM13, PSMC2, DYNLL1, HACD3, GOT2, LPCAT3, TPR, RANGAP1, HNRNPLL, HINT2, DDX52, TXN, DNAJA2, WDR74, PAM, CARS1, ADAM10, RAP2B, RAB21, B4GALT4, HEATR1, CPSF6, ST14, EZR, CFL1, MINPP1, GRN, PDLIM5, CAMK2D, CLIC1, NOC4L, ATP5MG, DDX1, NASP, SIN3A, CADM1, HMGB3, RTRAF, TWSG1, HCCS, CTNNB1, ENO2, SOAT1, FKBP2, GATD3, NECTIN2, C1QBP, RRP12, RAB5C, RPS3A, DCBLD1, RCC2, NDUFA5, ESYT1, STRAP, RANBP1, FARSB, NCEH1, SNX3, RAB6A, HSPA13, TBL3, COX11, FAR1, TXNRD1, NIPSNAP2, STC2, VASN, NT5DC3, PTCD3, RAB5A, STAU1, PDIA6, LAD1, ME2, RPLP2, BTF3, DNTTIP2, CASK, VANGL1, RDX, RPRD2, LAMA5, RPN1, RPL8, LMNB2, NANS, MCAT, MRPS23, SNRPD3, EFTUD2, LMAN2, VPS45, LSM8, ACTG1, STX3, SSR4, CER1, ATP5PO, EIF3D, CIAO1, LARP4, ERAL1, THOC6, LEO1, PSMC6, CERS2, SLC25A4, PSMB6, RNPEP, TIMM13, DLG1, ELAVL1, MTREX, YBX3, EIF3A, NUP205, VPS18, BCAM, TUBB2B, HTATIP2, ZFR, HNRNPM, AASS, DYNLL2, POR, ENAH, NUDT14, ERP29, ACOT7, NIP7, TEX10, XRCC6, UBAC2, LEMD2, ARID1A, PSMD3, SPTLC1, TPD52L2, DHX38, SORD, GTPBP4, NOL10, NOL11, ESRP1, SUPT6H, DNAJB11, BCKDHA, DSP, SF3B3, TM9SF4, RBBP7, YLPM1, EPRS1, CCDC134, RAD21, RAB35, ALYREF, MTX2, ACADM, PREP, SEC16A, NDUFA8, ACADS, MT-CO2, PDGFD, EXOSC7, TIMM50, USO1, PAK2, H1-10, BRD3, API5, CPSF4, TSKU, BYSL, SNRNP40, LUZP1, PSMA3, ALDH5A1, HSP90AB1, LAMP1, CTSD, NOP56, SMARCE1, MFAP1, PSMB7, ACIN1, HNRNPA2B1, RBM42, HIBADH, CTPS1, ALDH18A1, ALG1, AP1G1, SLC25A11, SMC3, SEC13, SNRPA1, RPS19, PTPRG, CDC73, THOP1, MESD, NONO, STXBP2, MGST3, GLIPR2, LASP1, AAAS, RPS15A, OPA1, PSEN1, AGRN, AP2S1, PES1, RFC4, SAFB, CCDC47, PPIA, CYP27A1, DKK3, PLEC, HNRNPC, WBP11, IARS2, NOLC1, CCAR2, INTS3, MYORG, PPIF, PRPF6, ATP6V0C, LIMA1, COL4A6, PLD3, PSMD13, SLC12A2, PYCR2, ABCB6, SEH1L, NSDHL, NCLN, VCAN, PCBP1, PISD, METAP1, ZNF830, POLDIP3, RAD50, HSPH1, SRP54, YWHAH, NPLOC4, ATL3, TMED5, FXR1, CDH3, RAB18, ARL1, TCERG1, AFDN, ATP5PB, CALR, PITPNB, ZMPSTE24, ARPC2, PSAP, NUFIP2, MMGT1, ERH, PPIB, PSMA7, RPS9, DDX6, CA2, LAMA1, PTPRS, CPXM1, ALDH2, H4C1, GOT1, CACYBP, SDF2L1, KIF2C, SCRIB, DDAH1, CAP1, GSTP1, SELENOI, DPYSL2, CKAP4, SFPQ, RAB25, NUP93, PLS3, FANCI, PRTG, DECR1, CCT2, EIF5, CLTA, U2SURP, MAN1A1, PICALM, EIF3I, FUS, ATRN, RARS1, AMBP, RRP7A, AK3, SF3A1, ACAA2, THRAP3, TCN2, SMC6, ALDH9A1, IWS1, ITGA6, SERPINH1, PCDH10, PLCB3, GNPNAT1, GNPAT, BMP2, CLSTN3, ATIC, LGALS3BP, OAT, RPL27, NUDT21, THUMPD1, SCRN1, IGSF8, HNRNPL, IVD, GNB1, SLC44A1, ATL2, ISOC1, COPZ1, NUP37, KPNB1, IGF2BP1, GHITM, NUMA1, TXNDC17, F10, SNW1, EIF5B, IKBIP, OXSM, ZMYM3, ACO2, LMNB1, RAB2A, PABPC4, SLC27A3, RSF1, EPHA1, RRAS2, LSM12, RPS12, SMPD4, BPNT2, IARS1, STIP1, EIF3E, TMED1, CORO1C, PLOD1, DDX3X, IPO9, PLRG1, NEU1, TRIM28, RPL22, STT3A, ITLN1, DNAJC8, ADD1, ACTR2, TOMM20, IMPDH2, EEF1G, VAT1, SNRPD1, SRSF2, CSTF2, TXNDC12, PRDX2, COL9A2, CPT2, SRSF7, PWP2, PGM1, PGRMC2, GORASP2, MAN2A1, KRT18, FIP1L1, DDX39A, H1-4, MTOR, MRPS18B, DDAH2, EIF3B, LRPPRC, RETREG3, HMGB2, GIGYF2, SLC25A24, TUBB2A, BRD2, STRN3, PTRH2, ALG2, DCBLD2, SCARB2, B4GAT1, CHCHD4, WDHD1, RTN4, UBQLN4, SKP1, NDUFV2, RBM12B, UBE2M, ENPP2, PSMB4, GOLT1B, COMT, NAMPT, SLC39A14, ACOT9, CTSV, NSF, VTN, MRPL39, ARHGDIA, COCH, RPL19, EMC7, CEBPZ, OCIAD1, EIF4B, ALDH4A1, HSDL2, POLR2C, B4GALT1, SETD7, ACBD3, HMGA1, DARS2, ROR2, ATP1B1, MTDH, RPS2, GGA2, SPARC, KRI1, MRPL24, EDC4, ERGIC1, GFPT1, KPNA2, RPL4, GALC, MCAM, SUN2, LAMB1, PEX14, DNAJB1, APP, RPL7A, RPS6, XPO1, EIF6, ERBB3, RPS16, ITGA3, SIAE, RPS10, NPM1, RBM25, WDR1, NUDT5, EXTL2, ZNF687, PDLIM7, CTSB, PTPRK, SYMPK, PLD1, ATP6V1A, LARS1, RBM17, GNL3, TOMM40, POLR1G, HSP90AA1, EPHB3, S100A11, COIL, MRTO4, SFT2D3, FDXR, HNRNPUL1, RPS11, MRE11, PFN1, HPX, HSP90B1, PSMC1, LMAN2L, TOR1B, SCFD1, MRPL44, ZCCHC3, SCAMP3, HMG20A, TMEM59L, COL6A1, PABPN1, MANBA, PLTP, PAXBP1, RPLP1, DNAJC10, CSTF1, PRSS8, FARSA, TKT, FGFR4, PRDX5, UQCRC1, YWHAQ, CSTB, MRPS27, PPIH, PNPT1, ALCAM, RBM14, CLIC4, HDLBP, EIF2AK2, LOXL2, NOP14, ADRM1, AP3D1, CKB, RPS3, USP10, ERLIN1, GANAB, GTF3C3, CCT5, WDR33, GLB1, CLINT1, TMCO1, PVR, SF1, RBM3, MRPS30, STX5, MDH1, SNRPD2, NPEPPS, DNM2, CHORDC1, CYRIB, SMU1, RTCB, MDN1, FUBP3, ADSL, TMX1, EXOSC3, CRAT, MAK16, CPOX, MTCH2, VAPB, NDUFV1, NDUFS2, GNAI3, NUP58, MMUT, STT3B, SOD1, TOE1, CCT7, CYC1, PITHD1, NFASC, TPM3, NFS1, MYH9, DHCR7, VKORC1L1, ATP5F1D, PTGR1, SLU7, AGPAT4, SLC39A10, RSL1D1, NUP54, S100A10, MCM7, RDH14, SLC27A2, DDX42, COL4A2, WARS1, RSL24D1, GAA, UGP2, DNAJC3, CTBP1, ADSS2, RALA, UQCR10, ZMYM4, SEMA7A, XXYLT1, MRPS35, DDB1, MRPL38, SLC35A4, EXOSC10, IGFBP6, GTF3C5, DLAT, EOMES, MRPS9, ARCN1, CSE1L, COPB2, ACOT13, SDCBP, NT5DC1, FASTKD4, ARSB, PRCC, EFNB2, ZC3HAV1, TFG, METAP2, GOLGB1, LSS, DHX15, SDHB, ACTR3, TMEM165, PCOLCE2, MGAT2, TIMCC, SHMT2, COL6A2, PRXL2A, ACOX3, EEF2, USP5, PELP1, PCSK9, VIL1, RBM10, NDUFA10, SRRT, CCDC12, RPL5, GALNS, DPF2, CWC27, UBA2, SEMA4C, GNAI2, FNDC3B, YWHAB, EIF3G, ANXA5, MYO1C, HAGH, VARS1, LTA4H, SLC4A1AP, SPIN1, PRDX6, PRKRA, CASTOR2, HS2ST1, PDCD6, ALDOA, HMGA2, CYB5R3, PHB1, AATF, G3BP1, PREB, MYL6, NUDT16L1, PSMD6, ALDH3A2, FLOT1, DHCR24, VDAC1, POLR2E, UBE2L3, SYNCRIP, PTGFRN, PTPN1, CLPTM1, SPCS3, GSR, ACTN4, WDR5, CPSF7, NUP43, PPIG, ATXN2L, NME1, BCL2L13, CYB5B, ACP1, AIDA, RAD23B, FGFR3, KPNA6, GALNT2, KRT1, RAB1A, NDUFS8, FSTL1, GLRX5, EEF1D, ANO10, PRMT5, BPNT1, HACL1, CDK5RAP3, POLR1A, FASTKD2, MTA1, PTPRF, NGDN, BANF1, LTBP1, SPINT1, TRIP10, NAP1L4, EMC2, SNU13, SARS2, PUF60, PLCD1, LUC7L2, POGZ, PSMA6, PQBP1, ALDH6A1, LPGAT1, BCAS2, SMNDC1, AHNAK, SURF4, CCT4, YARS2, PURA, PPIL4, HSPA4, FURIN, PYGB, SMARCA1, CZIB, GNS, IGFBP4, HNRNPU, CTTN, CADM4, MRPL22, RAB14, IMMT, CNNM3, COX5A, GOLPH3, TUBB, RPS20, RRBP1, ARID1B, PRP4K, ADH5, PRCP, MRPS25, NUP98, EIF3M, GLA, FXR2, TSLIG3A, AAMP, ITGA2, PITRM1, SNX9, RPRD1B, RRS1, PRMT1, PSMB2, FASN, HNRNPAB, CNP, TOX4, RPL23, XAB2, TUFM, HADHA, ATP1A1, SALL1, POGLUT2, PNKP, COA7, ATAD3A, EMC8, BMS1, CD46, CKAP5, SEL1L, ACAA1, DAD1, SPINT2, AP2A1, SAP18, SNRNP70, FST, MARCKSL1, PTGES2, SCAF4, FMR1, YBX1, THOC2, SCML2, UQCRB, ARG2, SRSF1, GLG1, RALY, ACADSB, SFRP1, LGALS3, NEO1, ITGB1, SPTAN1, VCP, PDIA4, VWF, PRDX4, PC, PPP1R8, CCNK, NOTCH3, SLC29A1, HNRNPR, AGK, SF3A3, PGAM5, RBM27, EPCAM, PPA1, OXCT1, RPA1, ATP6V0D1, PPAT, AGMAT, WDR77, IDH3B, SLC1A5, SERBP1, CLU, DHRS7, NLN, MYO6, ALDH16A1, NDUFAF2, COPB1, DAP3, EIF4E, ALDH1B1, RCOR1, NFYC, FUBP1, TOR1AIP1, EMC1, PPP1CA, MRPL11, SRSF3, NUP35, MFAP2, COPG1, NOP9, KRT8, FBLN2, DSG2, SNTB1, PBXIP1, CPS1, SNRPE, LRWD1, FUCA2, EPDR1, TGFBR3, PURB, ATP5F1B, PDHA1, FBLN1, TRAP1, PDS5A, NCBP2, SUCLG2, MANF, PTDSS1, VWA8, NUP85, MAL2, TALDO1, SCAMP1, PCCA, SMCHD1, RAB8A, RAB17, PSMD2, TGFB1, ERGIC3, DDX47, CTNNA1, POFUT2, MACF1, UPF1, SCCPDH, KRR1, RER1, DTD1, NOL9, DLST, F11R, RPS7, SUPT5H, SRP72, RPL7, KDELR1, AP1M2, ETFA, PYGL, ITGAV, CHST13, NCSTN, PA2G4, SART1, LSM2, PFN2, MGST1, SMARCD1, NOP58, PRDX3, SARNP, LAMTOR3, IDH3A, BOP1, IK, ALDH7A1, GALM, ORC2, PFAS, MLEC, STAG2, HDGFL2, UBFD1, STOM, RBM8A, ACOX2, CTSZ, VDAC3, SAP30BP, SEC22B, SNRNP200, UTP15, GATAD2A, AGPS, CAPZA1, CPSF2, GLRX3, RHOA, SREK1, FLNB, WDR36, IDH1, CORO1B, DNAJC5, GTF3C1, MIF, SYPL1, GRWD1, TM9SF2, TRIM71, EBP, PSMD12, PTPRM, MATN3, PSMB5, RPL38, SLC3A2, CAPZB, RHOT1, S100A13, EIF4A1, P3H2, CBX1, NUP210, FKBP9, SEC11A, APMAP, IGDCC3, SPCS2, DDRGK1, STX7, PNN, ERLIN2, CHERP, COQ6, MDH2, TIMM9, CANT1, PROCR, POLR2I, RPS23, NUP42, KIRREL2, CBS, CILP2, PPP1R10, SFXN4, IGFBP7, SDHA, LAMTOR1, DPYSL3, UBLCP1, SDF4, AP2M1, PCMT1, GCDH, PRDX1, DOLPP1, HDHD5, PRPF19, LONP1, DNAJA3, M6PR, SRRM2, TMEM87A, NSFL1C, PRPF40A, FLII, OSBP, NVL, TPP2, KLHL7, DDX18, FLOT2, CANX, CPSF1, SLC25A5, EBNA1BP2, SEC23A, MACROH2A1, LYPLA1, EPB41, AURKB, YEATS4, SSBP1, GPKOW, GPI, FAM177A1, LCLAT1, CGN, KHSRP, C1QTNF4, DNASE2, USP39, HNRNPD, PUM1, MCM5, PMPCB, RBBP4, MRPL13, CST3, PHF3, APEH, DDX24, POLR1C, KRT2, DDX46, SEZ6L, RPL15, FSCN1, UTP4, BSG, RPL27A, TIA1, ACP2, HCFC1, PSMB3, GNB2, CS, NUP155, ADD3, MRPL21, GLS, ATP2B1, LGALS1, HSPA9, PSIP1, LARS2, GLYR1, ECH1, HEXB, GRSF1, WDR18, RIOX2, RPS5, AIFM1, RAB3B, MSH2, TMED2, MIA3, DCPH1, FKBP10, NUP50, UTP6, PIGS, NUP160, SORT1, CLPX, EIF3F, CECR2, MTHFD1L, MRPL23, EIF3H
Column: MOL2-16-3107-s004.xlsx-F_-_1411H-Unnamed_2
Caption: collected and the secretome analyzed by MS (each n = 3) (Fig. 1A; Table **S3A–L**)  Table S3. Analyzed secretome and transcriptome data to evaluate the cross talk between GCT cells and microenvironmental components  Click here for additional data file

Genes (1890): DDX24, ME2, PPID, GJA1, AKR1B1, MAT2B, COPB1, HTATSF1, GPC1, LDHA, DDX41, SFPQ, ERO1A, SYPL1, CDC5L, EPRS1, UQCRC2, RPS6, PCMT1, TIA1, MAGOHB, EHHADH, LONP1, UBE2I, PSMB4, SAFB, NCKAP1, TSKU, RBPJ, EEF1G, GATAD2A, NOL9, EEA1, NIT2, KRT10, PAMR1, B4GALT1, GNB2, UBAP2, TCN2, SNRNP40, ARF6, CDK7, NAA25, PTER, PRPF8, FN1, SCAF4, TIMM44, LMNA, MYH9, ELOC, CTNNB1, RPS7, BSG, GHITM, CAPZA1, UQCRC1, CCT3, HARS1, NUCKS1, DDX21, LIN28A, SUPT6H, ANXA11, RPL22, ALDH18A1, UBE2M, PEBP1, MYADM, DYNC1LI1, TWF2, PHF5A, C1QBP, ACO2, MAD2L1, CYP26A1, MRPL11, NSF, ITGAV, TIMM50, AFG3L2, DNAJC2, ABCB7, NDUFS2, GRSF1, GLDC, WDR1, PCNA, CTNNBL1, GOLGB1, ERLIN2, CCT8, CHD4, DNAJA2, RPS18, RBM8A, SLC7A3, ISYNA1, BCLAF1, RPS5, SUMF2, CYB5R3, TPR, RPS21, NDUFS1, PUS1, IQGAP1, SLC25A11, MSH2, RPS16, HSD17B12, HNRNPD, PSIP1, SLIRP, MTHFD1L, AHCY, STAG2, USP11, PSMC3, WDR12, CNPY2, ACTL6A, PDIA5, GFPT1, NUP210, RPS3, POLR1B, NEDD4, HACD3, SRC, TFPI, MYDGF, CMPK1, MRPS25, GPC2, TOP2B, SNW1, TEX10, ACADVL, PDCD11, NUDT5, RPS10, FREM2, PHB1, RPA1, TALDO1, PSPH, NUP54, RAB7A, ARPC5L, YTHDF1, MYO1C, UBE2L3, RRAS2, DIAPH1, PAPSS1, ILF2, RAB8A, STOML2, DDX42, SRP9, CCT2, ZNF207, MT-CO2, PCDH1, ATP5MG, ACTR3, ACSL3, B4GALT4, TAGLN2, PKM, LAMC1, NUP98, MARCKS, GDF3, UTP15, SPCS3, ERGIC3, TIGAR, NUP43, OAT, NCBP1, SACM1L, NPM3, GALM, HNRNPA2B1, ANXA1, IPO11, ALAD, ZC3H15, FAF2, COL4A2, NUDT21, PPIG, TRMT1L, ARRB1, IDH3G, GSN, SF1, RPL12, QDPR, TOMM40, PROCR, PPP1R12A, YWHAB, NHERF1, GBA1, CER1, NUP62, PLOD1, EIF4A3, EMD, HGS, GRB2, SEPHS1, DBN1, TUBB4B, VDAC3, RTN3, WARS1, VWA1, SNRNP200, SCAMP3, EMC3, LTBP1, P4HA1, AK2, ACLY, LUC7L2, NUTF2, SERPINB9, FSCN1, PPFIBP1, UQCR10, GORASP2, BANF1, APLP2, PPIB, RRM2, MRPS22, NUDC, LASP1, RETSAT, OGT, TRIP10, RPS6KA3, AEBP1, THOC1, MYBBP1A, ABI1, TLN1, SRSF10, EBP, TECR, TBL3, SF3B6, NT5DC3, NOL10, MANF, SLC3A2, FLII, RNMT, VPS29, SRSF3, RAB1B, STAM, NAE1, SRPRB, POLR1C, CPPED1, RBM14, ACSL4, ADD1, PACSIN2, NPM1, ADAM19, RUVBL2, G3BP1, MTAP, MEMO1, RPL28, XRN2, MTHFD2, PSMC5, HNRNPL, PTK7, OCIAD1, ALDH1B1, ZYX, RPS17, TNC, ENPP2, MTA2, CKAP5, STRN3, USP10, HK2, TM9SF4, EPHA4, PSME3, RPRD1B, DNAJB11, ARMC8, NUFIP2, AAAS, RPP30, DDX39B, ARF1, GNA11, PPP2R5D, PTBP3, OSBP, SEC23IP, GLA, SLC25A1, PFN2, STT3A, CSTF1, PRDX4, RPS25, SLC7A5, SEC24A, PGM1, GRPEL1, ACP1, CNOT1, STX5, TUBA1A, ADSL, DNAJC5, GPC4, FLNC, CTSZ, DDX56, DPYSL3, PPP2R1B, RNH1, IGF2R, SMC4, EXOSC8, DRG2, FLOT2, WDR74, RCC2, ACTG1, UROD, HNRNPM, PRRC2C, TPT1, TCERG1, RPL36, MRPS27, GNS, SURF4, TM9SF3, TMED9, SGPL1, CST3, MAN1A1, H3C15, PRDX6, SEC23B, ACOX1, IPO5, RPN1, TRMT6, LMAN2, MSH6, RPL6, PRTG, PEX14, LSM14A, CRABP2, AKR1A1, GLOD4, PRMT1, FH, SPAG9, ATP6V1H, NDUFV1, PSMC4, CPSF3, UCHL5, SOD2, SPCS2, HADHB, CORO1B, RSU1, SRSF1, SLC25A13, RBM17, USP39, HSPA8, AGPS, SGTA, MDH1, PMPCB, RPL21, DARS1, CCDC47, CASK, STK24, SDF4, TOR1AIP1, GPX1, ISOC1, RAB5A, IMPA1, GDI2, CHCHD3, EIF3H, ATP6V0D1, UBA2, PDS5A, HMGCS1, STRN, DDX1, SUCLG1, PSMG1, PRDX1, PSMC1, NASP, NTN1, HP, BCAM, AP2A1, EFTUD2, HAT1, SERPINB6, TUBB3, THRAP3, DNM2, SMS, HMOX2, NRBP1, PSMB6, CAP2, EIF3K, SRRM2, SNRPB2, PRP4K, AIMP1, COPE, HSPA13, COPS4, GLRX5, CAPRIN1, SET, TFG, H3C1, FRG1, ARF5, PICALM, CAND1, UGGT1, SDHB, OXSR1, MRE11, PLIN3, PPP2R5E, SEC23A, NACA, RANBP1, FXR1, ARPC5, PKP2, EIF5B, DIS3, EWSR1, TSLIG3B, RCN2, PPP2R2A, MRPL37, MGST3, NPEPPS, NOLC1, ABCE1, GPX4, SUPT16H, LAMTOR3, PLRG1, CA2, PLTP, CHST14, RPS2, KPNA4, CAPZA2, DSC2, ZC3H11A, DDOST, RPS8, QKI, NIF3L1, PPIL4, LGALS1, KPNA6, UBR4, DCTN4, AIFM1, CXADR, AUP1, CGN, GOT2, PSMA2, ETF1, SDF2L1, CS, ITGA6, RAB6A, PRKAR2A, PLOD2, TSLIG3A, MRPL44, CPSF6, RPL13, ACADL, ARFGAP3, MTHFD1, IDI1, LARP1, NOL11, EIF2B2, PBXIP1, RPN2, FUS, PMPCA, KRT8, ENO3, PGRMC2, BCAS2, YIPF5, GIGYF2, GGH, NUP50, CDC42, RACK1, AHNAK, CPSF1, TBCE, PAK2, ASPH, HSPA9, ITGA5, CRK, HNRNPA3, NIP7, RPL19, APRT, NOP2, SDCBP, RAP2B, EMC2, DDX17, PTBP1, ACAT2, LOXL2, DBNL, LGMN, ACOT7, ARF4, STMN1, LMAN1, NGDN, FEN1, SRP14, SLC39A14, TIMP2, SCD, PES1, TLN2, HCFC1, GFM1, G3BP2, CBX1, ADRM1, MACROH2A2, COL6A1, SNRPA, LIN28B, ATP6AP1, ENPEP, ACBD3, EIF3G, RPS27L, CNN2, TMX1, CANT1, HMBS, CCAR2, PGD, GART, MAT2A, SUMO1, TRAF2, EIF3J, DNAJA3, TRAP1, EIF3B, ADAMTS12, ENAH, PRKAG1, TCEA1, RPSA, SPRY4, HDLBP, COX5B, MAVS, CAD, PUS7, YWHAH, TMOD3, RSL1D1, PPP2CA, HNRNPH2, USP7, RPS23, RBM22, SDHA, ATP1A1, CYB5B, ASRGL1, PRPF4, SQSTM1, PURA, SMC1A, COLGALT1, RTF1, NPC2, EXT1, AIMP2, ELAC2, YBX1, PGAM1, HNRNPUL1, RCC1, PABPC1, CNOT3, RAB10, HEXA, MAN2A1, MINPP1, ATP1B1, KPNA3, SF3A3, COPG1, RMDN3, ATAD1, EPHX1, MYO1B, PSMA3, ATP1B3, IARS2, COL18A1, PSMD12, NLN, TMEM33, ATP2B1, TUBB6, TKT, DAP3, TIPRL, UFD1, BUB3, SEC63, LEFTY1, EED, STRAP, CUL3, CRYZ, PXDN, MCM7, CUL4A, SEC61G, CDH2, SEC11A, APOO, EIF4A2, SNRPF, PCBD1, EIF3E, ASNS, HSP90B1, NSA2, MRPL21, CTNND1, KLC1, TUBB2B, ASCC3, SRRT, DYNLL1, ACAA1, PAK1, ILF3, LSM2, RAB6B, GNL3, CTPS1, RBM25, PFKP, MYG1, EIF3M, POGZ, NOP58, IMMT, GLO1, BMP2, EOMES, CTNNA1, ACTR1B, DYNC1H1, PSMB3, NAP1L4, TRA2A, RUVBL1, HSPD1, CTSV, ACIN1, AK4, PDIA6, ARHGEF2, RCN1, HEXB, PSMC2, SQLE, HIGD1A, ACYP1, AP2B1, GANAB, PTCD3, SUCLG2, LRPAP1, CCT5, ALDH2, USP9X, WASF2, CARHSP1, PRKAR1A, LRRC47, POLR2A, MTCH2, SPTAN1, TXNRD1, AFDN, LARS1, GLS, IKBIP, RPL27A, XPO7, RBM42, CALU, TMED2, RAB11FIP1, NHP2, ARPC3, ELAVL1, PA2G4, POLR2C, TSN, NPLOC4, WBP11, APOA1, RPL15, PCNP, RPL4, KPNB1, CPVL, FAM50A, TYMS, EEF1B2, ASCC2, PSMA6, PWP1, MARCKSL1, SEC24B, CCAR1, LRRC40, MAP2K1, VCAN, TOMM22, GTF2E1, CIRBP, MYOF, RCL1, CAMK2D, RPL23A, ATP2A2, GNB1, UBA1, ADISSP, RPS15, KRT9, PTGES3, PSMD6, SMNDC1, SYMPK, CTPS2, CDC37, TUBA1B, GPC6, EIF3F, HMGB3, VIL1, ADNP, EHD1, COPS5, GNAI2, PRDX3, ARCN1, TPD52L2, TARS1, FUBP3, SPTLC1, ATP5PO, COL4A6, CHERP, EPHA2, NOC2L, SLC25A5, NQO1, ACTN4, PODXL, CMAS, ASF1A, PSMA7, NAPA, PTPN1, SERPINE2, CPSF2, ROCK2, GOT1, IARS1, HOOK3, SAP18, GCNT1, COX11, TOMM70, PSMB1, FLNA, DDB1, CUL4B, GTF2I, RANGAP1, LAMB1, UTP4, SF3B3, IDH1, PGAM5, GSTP1, EIF3I, HIC2, SLC27A3, MRPL13, BCAP31, ERP44, TMEM43, IDH3A, SCRN1, STAT1, NKRF, LMNB1, UGP2, BZW1, CRKL, EML4, PIR, TBL2, RAB5B, PSMC6, PGK1, U2AF2, COPZ1, PDE12, EEF1D, UBQLN2, PUF60, API5, DDX50, S100A6, VAT1, RANBP3, CD81, DLAT, PGLS, TMED10, NCLN, PPME1, HSPH1, WDR77, RPS28, QSOX1, ACSL1, PGM3, TNPO1, PNN, APOE, SEC22B, CNDP2, AP1G1, PEPD, LAMP1, RAB1A, KTN1, CELF2, NELFA, SUGT1, WDR3, NRAS, RPS13, NUP214, USP5, STXBP2, DNM1L, APP, CRLF1, RAB18, ZFR, RPS12, APEX1, CTBP1, MYL6, KIF5B, NOP56, GPS1, COPS2, PFN1, FKBP2, LRRC59, LMNB2, AATF, SCFD1, PRKDC, DNAJC7, CYB5A, NAA50, SMARCC1, ATP6V1D, PRPSAP1, ADH5, ATP6AP2, LEFTY2, APMAP, MAP1B, TCOF1, CNBP, FKBP8, COL1A2, HNRNPA0, NES, FASN, AGFG1, SEC24C, RAB3B, YBX3, PYCR1, PABPN1, LIG3, MTA1, ERP29, CSE1L, PSMA4, PRMT5, LDLR, POLDIP3, CAPNS1, VRK1, CBS, DRG1, CDV3, DYNLT1, POGLUT2, ARPC1B, NAP1L1, NAA10, BAG2, NT5DC1, CAP1, PDLIM1, HSPA14, CLIC1, EIF2S1, VPS35, BMS1, SLC4A1AP, VAPB, GPI, GM2A, ALDH9A1, CORO1C, NCOA5, NT5C2, DHX15, ASH2L, LUC7L3, FKBP3, PPIL3, ANP32E, ACOT9, PAFAH1B3, P4HB, SF3B1, RPL7A, LDHB, FKBP4, EIF2B1, KIFBP, ACO1, PDCD10, HSD17B4, LMCD1, HINT1, LETM1, TXNL1, MRPL4, TJP1, SF3A2, ACAT1, FIP1L1, SPTLC2, EIF5, BTF3, HSD17B11, CIAPIN1, PPP5C, SNRPD2, TBL1XR1, MTDH, C5, PRKCSH, PABPC4, ANPEP, VPS25, DNPEP, RPL32, POLA2, CLSTN1, TM9SF2, PPM1F, THUMPD1, OSBPL8, SYNCRIP, AP3B1, PUM3, GNA13, ANP32B, SHTN1, UBQLN1, TTLL12, COPG2, RPL10A, GRWD1, FBLN2, PRPF31, NFASC, PUM1, DAG1, PDHA1, CENPV, ETFA, PPAT, GAA, PSME1, DPYSL2, SRSF7, RPA2, ECHS1, SNX2, SKIC8, GNAS, H1-2, RPS11, NEO1, MOGS, MRTO4, SMC3, LSR, RPL14, TXNDC5, ACADM, NIBAN2, UBTF, UFM1, PSMD2, VTA1, RAB35, RPIA, SCP2, NRP1, TUBB, SF3A1, EZR, RTN4, NUP58, EMC1, HNRNPR, LYPLA1, CTSD, GCN1, CLINT1, TUBB4A, CLNS1A, CCT4, COMMD9, EIF6, CCNK, TPM3, PHGDH, EIF2B4, UBE2K, PSMD3, UBXN4, FDXR, NSFL1C, DAZAP1, CTBP2, SRM, CNN3, PRKRA, PSMD11, CPD, UTP3, RECQL, METAP2, CCT7, HCCS, PITHD1, HPDL, KHSRP, BAX, COPA, PPIA, PSPC1, UTP14A, DKC1, VCP, RBM12B, ATP5ME, CRTAP, CARS1, NSDHL, RHOC, EIF3D, ATL3, U2SURP, HDAC2, HSPE1, POLR2E, EIF4B, PPP4C, PSMD10, SPTBN1, RAE1, ABHD10, ARPC2, MCM5, CLPTM1, DUT, ENO2, FERMT2, BYSL, FBLN1, ABCF3, KRR1, USP14, SON, YARS2, DLG1, DNMT3B, RAD23B, KDM1A, PPM1G, DPP3, DLST, EIF1, ACTR1A, PCYT2, KDELR1, YME1L1, COPS8, IMPDH2, HIBADH, TRMT10C, STK26, GDI1, EIF4G2, UGDH, NEU1, MGAT1, NOL6, YWHAE, PFDN2, ACTR2, SRRM1, KPNA2, MACROH2A1, UBLCP1, CLPX, RPL7, GMFB, COPS6, RBBP7, TPP2, CLTC, REEP6, MDK, SLC2A3, GLIPR2, KRT19, RARS1, MRPS34, OPA1, HAAO, CTTN, SCCPDH, FABP5, WDR36, TUBA1C, LAP3, POLR2H, GTPBP4, TXN, PRRC1, COL4A1, RBM12, FBL, TRNT1, EPPK1, CFL2, WDR43, SEH1L, JUP, PRPS1, F11R, PDAP1, GEMIN5, SLC25A6, PSMD4, RRP9, RAVER1, BZW2, LSM12, TUBB2A, NDUFV2, YAP1, EFEMP2, HNRNPH3, DHX36, AGRN, RPL5, RPL10, RRM1, SRSF2, RPL24, FTSJ3, SSB, TMEM165, AQR, KRT2, CEBPZ, AGK, TRIM28, EEF2, PYGB, HTRA2, PSMD14, COPS3, HSPA4, ATP5F1A, SBDS, PSMD13, F10, DBT, YWHAZ, PSMB2, SEC61A1, EDF1, HNRNPH1, HSP90AB1, PTRH2, CSDE1, SSR1, CKB, SNX3, CPXM1, CALR, DTD1, SSBP1, PRDX2, NDUFS3, PSAT1, GMPS, MCM4, SEC31A, CLIC4, PPA1, ALDOA, UBA3, ESYT1, CTSH, RAB21, ARL3, CSTB, EXOSC10, METAP1, XPO5, SHMT2, PDCD4, BLMH, PSMB5, RPL23, ATIC, CLPP, OTUB1, BOP1, PLOD3, HEATR1, CFL1, SKP1, MATR3, ATP5F1B, PSMD1, EIF1B, TCP1, RPS15A, SELENOI, CCT6A, LAMA1, IGF2BP1, NIFK, PSMD7, IAH1, SND1, GOLT1B, ALG5, PWP2, TNPO3, FLAD1, VIM, PSAP, ATP5MK, GLRX3, RAB14, MAPK1, PPP2R1A, MPDU1, CAVIN1, YKT6, GNPDA1, ATP5PD, RPL8, NUP155, BPNT2, AP1M1, MCM6, RPS4X, RAB6C, SLC1A5, SF3B4, DHRS7, TSFM, COLEC11, THOP1, ALDH7A1, SLC16A1, EIF4E, ADAM10, WDR5, PNPT1, ADD3, PREB, RER1, MRPL49, PDGFD, EIF4A1, MFGE8, DEK, CBX3, PPIC, IGF2BP2, NME1, RRBP1, DDX6, EIF2A, COX5A, ATP5PB, RPS20, SNX5, DNAJA1, COPS7B, HNRNPLL, ARHGDIA, NUP107, CYC1, APEH, DDX47, B3GAT3, MYL12B, XRCC6, PPP6C, RPL31, EIF3L, CARM1, PFDN5, TOP1, ATP5F1C, CAPN1, PAFAH1B1, PDXK, ACACA, MTREX, STIP1, EDC4, GSS, SLC25A22, MRPL39, NAGK, POLR2B, ALYREF, CSTF3, ATP5F1D, CLUH, LBR, NAA15, ANAPC1, AKAP12, GNAQ, PGM2, VCL, FARSA, RPS3A, PSMB7, AARS1, RRS1, UBE3A, HMGA1, PLCD1, HK1, SUCLA2, MRPL1, BLVRB, STX7, VDAC2, HS1BP3, TUBA3E, ATRN, GNAI3, AP2A2, DNAJC11, GATD3, EXOSC3, PDIA4, SERPINH1, HNRNPAB, FXR2, PARN, F5, GLUL, RPL9, OLA1, SUMO2, RBM47, HMGB2, NAMPT, MPHOSPH10, SNRPD3, SERBP1, RPLP2, LRPPRC, PRPSAP2, ARSL, MCM2, ABCF1, THOC2, FLRT3, PRKCI, RPLP1, PDHB, HM13, RPL18A, ITGB1, NANS, RNPEP, ZC3HAV1, PLS3, NDUFA9, RAB5C, PDCD6IP, OCLN, COL26A1, MFAP1, YWHAG, ADAR, MAP4, DNMT3A, IPO4, NCSTN, CALD1, DSP, G6PD, YTHDF2, HDGFL2, AP3D1, FAM3C, EGFLAM, CDC123, FMR1, VPS26A, HNRNPK, YWHAQ, RAP2C, RAD21, HDGF, RPRD1A, HPRT1, COPS7A, FST, PPT1, SALL4, HIGD2A, SAR1A, TAF15, GBF1, NID1, BASP1, RBM39, AGL, LARP4, ATXN10, FARSB, DLD, DIABLO, AP2M1, DDX18, RDH14, LTA4H, LACTB2, PRCP, NECTIN2, SUPT5H, CNP, PRPF19, KHDRBS1, ANXA5, PREP, SUB1, NUP133, RPL18, CTSL, HMGA2, S100A10, DHX9, DNAJC3, MVD, PITPNB, CUL2, FAR1, POR, RDX, CLASP2, ARID3B, IDH2, PPIH, CLN5, COMT, SRSF11, MTX2, IPO9, P3H2, MPP1, PTGR1, CAPN2, RPL7L1, IK, SARNP, SNX12, EPB41L2, PNP, ATP6V1B2, S100A11, GET3, MCMBP, RANBP2, PROS1, UTP18, COPB2, CAPZB, GPC3, EIF3A, CDS2, PSMA1, TUFM, PPOX, DDX23, ALDOC, ATP6V1A, CKAP4, PRPF40A, ETFB, DDX5, NUP160, PFKL, GRN, ALDH6A1, RBBP4, RPL30, RBX1, TFRC, YTHDF3, FKBP10, XPO1, NUP88, DDX46, CAPG, PLAA, UMPS, TSR1, SRSF6, MAGED2, MDH2, SRP72, XPOT, ANXA3, RPS19, PYGL, GLB1, SAMM50, CIAO1, ERH, DDX39A, PBDC1, IPO7, TPI1, AIDA, ARHGAP1, LIPG, SNRPE, NONO, XPNPEP1, CYCS, SSRP1, OGDH, NCAPD2, ATL2, MCM3, TMEM214, NUP93, SLC29A1, KDELR2, SLC25A24, PARK7, GSTO1, SOAT1, XRCC5, CSNK2A2, VDAC1, UBAP2L, CDC73, TMPO, SEC13, VAPA, MLEC, ALG11, VARS1, CSNK1A1, TRIM71, DARS2, CANX, APOB, UXS1, HNRNPU, RTCB, RPS9, GSR, EMG1, RHOA, TRA2B, SMARCB1, KRT1, DPM1, CPSF7, PDLIM7, HSPA4L, SNRPD1, DSG2, RAN, PCBP1, TXNDC17, UAP1, SRSF5, ZCCHC8, EXOSC9, KARS1, SNU13, ANXA4, VWF, EIF4G1, KHDC1L, EPCAM, RPL3, CHORDC1, RTRAF, RPL38, DNAJB1, SOD1, BAIAP2, CYRIB, CPNE1, RBM3, SSR4, NUP205, MIF, GNPAT, MYH10, CPE, PARP1, TMEM132A, BCL2L1, SMARCA5, RPS14, LIN7C, SRSF9, ERLEC1, SFXN1, AP3M1, RPL37A, YARS1, UBE2O, CST1, CTSB, ERVH48-1, PLEC, NSUN2, HNRNPDL, ATP13A1, RPS24, NUCLEOLIN, KRT18, RCOR3, OLFML3, NARS1, RFC4, OGA, VTN, DDX27, PELP1, IGF2BP3, NLRP2, PSMD9, PRPF6, M6PR, GLG1, VASP, FASTKD4, ACAA2, GTF3C3, ENO1, GSK3B, CPNE3, BCCIP, HUWE1, ANP32A, SRP68, AHSA1, PCBP2, MRPS35, DSTN, DYNC1I2, HINT2, FMO5, GRHPR, TYRO3, HSPA5, STAU1, ADK, PCYOX1, AP1B1, PPP2R5A, BTAF1, SFRP1, HNRNPC, PPA2, GMPPB, HYOU1, RPL11, SRP54, PFAS, SNRPA1, PDLIM5, SMCHD1, EIF4H, ITPA, TBCB, MSN, SNRNP70, NELFB, CACYBP, RPL27, DAD1, VBP1, SIN3A, MMS19, PSMA5, KRAS, DHX30, FUBP1, SHMT1, HNRNPF, EXOSC4, ACOT13, RPL35A, PAFAH1B2, ANXA6, EIF2S2, POLDIP2, PSMD8, SMU1, NXF1, COX4I1, LARP4B, PRXL2A, MAK16, PPP4R3A, EBNA1BP2, SLC25A3, ACTN1, HSP90AA1, HSPB1, RBM10, FLNB, TMCO1, PRDX5, PPP1CB, ELOB, UPF1, CPT2, PAICS, GAPDH, PGRMC1, DCTN2, SMAD3, THOC6, ADSS2, NAT10, SEC24D, PYCR2, HSD17B10, UBE2Z, RRP12, SF3B2, PHB2, SAE1, IDE, SPARC, USO1, INTS3, EPHX2, CWC27, PDIA3, H4C1, ACTB, WDR18, GTF3C1, ANXA7, CHAMP1, ABCF2, NXN, ATXN2L, IGSF8, LSS, PAM, YLPM1, NMT1, STT3B, SLC2A1, HADH, ZPR1, MAPRE1, FNDC3B, RALY, HSPG2, HADHA, TUBB8, ETHE1, SART1, CLDN6, DHX29, JMJD6, ESD, SORD, MRPL15
Column: MOL2-16-3107-s004.xlsx-G_-_GCT72-Unnamed_2

Paper: PMC9441004 (part 1 of 4)
